Gene lists read by software from the paper's tables and supplementary files (Rummagene). Names were converted to human gene symbols, whatever the organism studied; row order is not kept.

Genes (6): C5, C6, C4A, C7, C2, C3
Column: JBM4-6-e10677-s002.docx-1-Vertebra; JBM4-6-e10677-s002.docx-3-Vertebra; JBM4-6-e10677-s002.docx-11-Vert
Caption: endplate widths were used to calculate the HWR. The metrics are illustrated in Appendix **S1**  Appendix S1. Supporting information  Click here for additional data file

Paper: PMC9549721
